Paper: PMC7385582
Gene lists read by software from the paper's tables and supplementary files (Rummagene). Names were converted to human gene symbols, whatever the organism studied; row order is not kept.

Column: bsr-40-bsr20201625.nxml--Gene_symbol
Caption: top 10 Hub genes with MCC scores were calculated using CytoHubba plugin of Cytoscape (**Table 3**)  Genes in the top 10 MCC scoresSYN1SNAP25SYN2RAB3ASYPSLC17A7STX1BCPLX2SYT4SV2B
Genes (10): SYN2, SYP, SLC17A7, SYT4, CPLX2, SV2B, SNAP25, STX1B, SYN1, RAB3A
